Paper: PMC8672055
Gene lists read by software from the paper's tables and supplementary files (Rummagene). Names were converted to human gene symbols, whatever the organism studied; row order is not kept.

Column: Table10.XLSX-SupplementaryTable9_nGenes-EFS
Caption: Click here for additional data file
Genes (20): MAP3K6, SACK1C, TMPRSS11D, BNIPL, SPRR4, SPRR1B, ABO, SPRR3, A2ML1, DUOX1, MAB21L4, RAPGEFL1, KRT4, HR, DSC3, ZNF750, DUOXA1, REEP4, SPINK5, FOXN1

Column: Table1.XLSX-SupplementaryTable1_degs_mRNA-Unnamed_0
Caption: Click here for additional data file
Genes (188): TRIM25, RHBDL2, CD1A, FAT1, CNFN, CCDC60, CA9, AMTN, ITGB6, FUT6, ZNF185, FOSL1, GBP6, SLC39A2, TNFSF10, ANKRD22, GPNMB, RAET1L, S100B, HES1, PRRC2B, TMEM54, KCNS1, RAVER1, TMPRSS11B, SFRP4, HMGN5, CCND1, VAV3, TAF6, HLA-DRB5, ALOX5AP, EDN2, MME, LY6D, AQP3, EYA2, GIPC2, SUSD4, HOXA11, HYOU1, TMPRSS11D, IL32, MT-ND4L, ZFP36, EGR1, SOX12, CHST2, KRT13, MLF1, RRAD, SACK1C, LDHB, KRT78, LRFN4, MUC21, ZNF541, TAF7L, CX3CL1, IL1RN, APOL1, IER3, CENPW, FCER1A, PXDN, NECTIN4, SOCS3, APOBEC3B, FCGBP, DAPL1, SYTL1, ABO, RPL39L, MMP7, ZNF750, HSPD1, PADI1, CXCL17, PADI3, GADD45B, GBP2, ARL4D, IFI16, RBP7, NBL1, S100A2, HSPA8, ANXA1, KRT19, FOXK1, SLC7A5, GJB3, CTCFL, ITPKC, SLC39A6, CLEC7A, HBA2, PRSS27, JUNB, GALNT14, CDKN1A, TSC22D3, TENT5B, B4GALNT4, GPR183, MAZ, CLEC2B, TPSB2, SLC33A2, DLL1, ZFR2, SMC1B, IDO1, DUSP1, NR4A1, LYPD2, KBTBD12, MMP13, HSPB1, FAM110C, DHRS3, TYW2, MT-ND5, UGT8, LENG8, DUOX1, NMB, TMEM40, HBB, IVL, ASF1B, RIPPLY3, TMPRSS11A, CSTB, SLC5A6, TACSTD2, MEI1, CCDC34, MUC20, NME4, ULBP2, CD1C, CLCA4, GJB4, FASN, ID1, PRSS23, KCNK6, PLTP, FOXD1, SCD, RGS1, CDKN2C, ADH1C, CD82, SFN, FOS, SMIM3, FUT3, RHEX, EMP1, CD207, TMEM47, SCNN1B, SEC24C, ATF3, COXFA4L2, FOSB, CXCL10, EGR3, PIM1, SMIM22, TMPRSS11E, TCP11, RNF212, SERPINB7, APOBEC3A, EPHX3, GLDC, LGALS7B, CAPN14, TMPRSS4, SERPINE1, RIBC2, LYPD5, RNF223, OSBP2, LPCAT1
